Paper: PMC11094098 (part 2 of 3)
Source: Rummagene, which extracts columns of genes from supplementary tables. Genes are given as human symbols even where the study used another organism, and not in the table's order.

Column: 44319_2024_117_MOESM4_ESM.xlsx-GAMs_cluster9-Unnamed_4
Genes (28): CFD CXCL16 GPR65 RGS1 PTGER4 C3AR1 GPR82 C5AR1 P2RY6 GPR34 RGS10 VSIG4 GNGT2 PDE3B C1QC PTAFR ADORA3 CMKLR1 P2RY13 ADRB2 CX3CR1 TMIGD3 POMC RGS18 LPAR5 GPRC5C C5AR2 GPR160

Column: 44319_2024_117_MOESM4_ESM.xlsx-GAMs_cluster9-Unnamed_5
Genes (9): LY86 IRAK3 TLR4 SCIMP TLR5 TLR7 TLR1 TLR6 TIFA

Column: 44319_2024_117_MOESM4_ESM.xlsx-GAMs_cluster10-size
Genes (37): CYBA FKBP1A CLIC1 APOC1 ARHGDIB LGALS1 ARRB2 TYMP S100A11 GSTP1 ACTB FCER1G TLR4 LTA4H CTSL CD40 TSPO BCAT1 HMOX1 ALOX5AP PPIA CD74 MS4A6A APOE VAMP8 CALR S100A4 AIF1 CD14 YBX1 TMSB10 AP1S2 MYL12A P4HB PRDX1 MIF ENG

Column: 44319_2024_117_MOESM4_ESM.xlsx-GAMs_cluster10-Unnamed_4
Genes (5): ENO1 PGK1 LDHA TPI1 PKM

Column: 44319_2024_117_MOESM4_ESM.xlsx-GAMs_cluster11-size
Genes (101): NFKBIA TBX19 LMAN1 MGAT1 PHACTR1 ANXA1 FNIP2 CCL20 EIF4EBP1 ITGAM UGP2 ARL6IP1 FAM162A CD300A FAM13A EIF1 UPP1 PTCH2 S100A10 LGALS1 ALOX5AP GPNMB HMOX1 RNMT CREG1 NDRG1 DHRS3 CD44 ATF5 ADM SRGN B3GNT2 ITGB1 ZEB2 RAB13 GLUL EMP3 MIF ETS2 TXN ZMYND15 BAG3 PLIN2 LCP1 SNX10 ASPH FXYD5 CLEC2B BCAT1 P4HB SLC25A37 BNIP3L PTMA ACSL1 KYNU NCF1 C5AR1 SQSTM1 SPP1 FTL ANXA2 FTH1 P4HA1 GUK1 S100A11 GLRX BLVRB ADAM28 SLC6A6 INSIG2 TNFAIP3 IQGAP1 HSP90AA1 ADORA3 LSP1 GBE1 CLEC5A S100A6 ANXA5 CSTB CXCL8 PPIB LRRFIP1 SOD2 SDCBP BTG1 SAT1 APOBR CLIC1 GPR183 PLAUR VIM PIK3AP1 RGCC NUPR1 TIMP1 TAGLN2 IER3 TREM1 WBP2NL LILRB4

Column: 44319_2024_117_MOESM4_ESM.xlsx-GAMs_cluster11-top_words
Genes (19): HSPA1B ERO1A DNAJB9 HLA-A HSPA1A HLA-DQB1 HLA-DQA1 SSR4 HSPH1 HSPA6 DNAJB1 CTSD CANX PDIA3 CALR HSP90B1 SEC61G CTSL HSPA5

Column: 44319_2024_117_MOESM4_ESM.xlsx-GAMs_cluster11-Unnamed_3
Genes (12): LDHA PGK1 FBP1 PFKFB3 HK2 TPI1 GAPDH PKM ENO1 SLC2A5 GPI PFKP

Column: 44319_2024_117_MOESM4_ESM.xlsx-GAMs_cluster11-Unnamed_4
Genes (11): SH3BGRL3 FAM107B MIMS1 FKBP15 EVI2A ZFAND2A ANKRD37 LRRC25 EVI2B TMSB10 PNRC1

Column: 44319_2024_117_MOESM4_ESM.xlsx-GAMs_cluster13-top_words
Genes (45): TPT1 SAMHD1 ARHGDIB CTSS EEF1A1 VIM EIF4EBP3 AREG LCP1 LRRK2 CLIC1 SELENOP KLF4 MAN2B1 AP1S2 CPVL CIITA FXYD5 LST1 IFI30 CHMP1B PHACTR1 MYL12A TXNIP GPNMB IFITM2 PTMA APOC1 HERPUD1 RGS2 CD74 GPAT3 CAT LYZ UCP2 VAMP8 CST3 MPEG1 RNASE6 MS4A6A GSTP1 COTL1 SNX10 NOP53 APOE

Column: 44319_2024_117_MOESM4_ESM.xlsx-GAMs_cluster13-Unnamed_3
Genes (16): RPS15A RPS24 RPS5 RPS2 RPS12 RPS6 RPS19 RPS27 RPS3 RPS18 RPS15 RPS23 RPS4X RPS29 RPS14 RPS28

Column: 44319_2024_117_MOESM4_ESM.xlsx-GAMs_cluster13-Unnamed_4
Genes (15): RPL26 RPLP2 RPL30 RPL12 RPL13A RPL34 RPL39 RPL13 RPLP1 RPL32 RPL28 RPL41 RPL10 RPL23A RPL23

Column: 44319_2024_117_MOESM4_ESM.xlsx-GAMs_cluster14-size
Genes (9): CXCL8 CCL3 RGS16 MEF2C FOS C5AR2 CCL4 GPRC5C JUN

Column: 44319_2024_117_MOESM4_ESM.xlsx-GAMs_cluster14-Unnamed_3
Genes (33): SELENOK DUSP1 BIN1 TRA2B OTUD1 HSPA1A EIF4A3 CH25H TMIGD3 ID2 DDX5 LIPG PDK4 GADD45B NEU1 TMEM107 HSPA1B CEBPB SGK1 HNRNPU IFRD1 RHOB CPEB4 KLF6 CITED2 PADI2 EGR2 RNASET2 BTG2 JUNB PPP1R15A SPP1 TCOF1

Column: 44319_2024_117_MOESM4_ESM.xlsx-GAMs_cluster15-size
Genes (7): OLFML2B MAN2B1 WBP2NL CXCL8 RNASE4 RPL13A EIF4EBP3

Column: 44319_2024_117_MOESM4_ESM.xlsx-GAMs_cluster16-size
Genes (168): LDHA MED8 HMOX1 MLKL CD86 IER3 FERMT3 NPC2 CSF1R FCER1G SCIN PPIA CKS1B YBX1 ARHGAP25 POMC CTSD MRPS15 CD37 ARL6IP1 EIF4A1 ADAP2 PTGS1 TIPE2 BMP2K SPP1 CORO1A MS4A7 GAB3 PLPP6 SLC16A3 ANAPC11 LAMP2 S100A11 ARL11 SAMSN1 YWHAH GLRX HLA-DMB POU2F2 TSPO CTSC NMRK1 CASP4 LGALS1 LTC4S SERPINB1 GIMAP2 SLC11A1 DEK MAFB COTL1 FCGRT MICA CTSB APBB1IP FKBP1A SPI1 GLDN SRD5A3 PGK1 RNASE6 PDK4 GSTP1 CDKN2A FCGR1A FTL LST1 SNX10 PPIB GAPDH ATP5MF NCF4 CAPG CACNA2D4 ZMYND15 TBXAS1 LAIR1 LRMDA ENO1 APOE ALOX5AP TPI1 IDH1 FYB1 HNMT TMSB10 HAMP PSMA4 ARPC1B AIF1 HCST NDUFB2 MS4A4A MYO1F COX6C S100A4 HLA-DQA1 UBIAD1 MITF FCGR3A GM2A HLA-DQB1 CD63 PLEK HPSE CSF2RA HINT1 SIGLEC10 ITGB2 GLUL CREG1 HLA-DMA CYBB TUBB CLIC1 SERPINA1 BCL2A1 SP140 MGST2 GCHFR UQCRQ SDF2L1 PKM TGFBR1 TMSB4X ANXA2 EIF4EBP1 VAMP8 MCM5 SLC2A5 ARHGDIB CPVL RAN CTSL UBB PRDX1 NRP1 NCF2 CD302 GMFG FBP1 CALM2 LPCAT2 ANG MNDA IFNGR1 CSTB OSTF1 GCA OLR1 TUBA1B CYBA SLCO2B1 ZNF467 ZFHX3 ACTB COXFA4 MLXIPL ARHGAP18 MSR1 CTSH CD68 RNASE2 CNIH4 BHLHE41 CSF3R SORL1

Column: 44319_2024_117_MOESM4_ESM.xlsx-GAMs_cluster16-top_words
Genes (32): GPR34 CLEC7A CD83 VSIR CD14 CXCL8 CXCL16 CCL3 LILRB1 IFI35 MIF CCL4 RGS1 HAVCR2 TYROBP ADORA3 LY96 GPR65 P2RY6 LY86 CCL4L2 CX3CR1 LILRB4 IL1B SCIMP LAPTM5 GPR183 CD84 IL18 GNGT2 FPR1 C3AR1

Column: 44319_2024_117_MOESM4_ESM.xlsx-GAMs_cluster16-Unnamed_3
Genes (21): SIGLEC7 GPR160 RHBDF2 PLXDC2 PYROXD2 FAM110A KCTD12 TMEM273 VMO1 SHCBP1 PTMA SIGLEC9 SLFN12 JPT1 CALHM6 EVI2B DUSP23 TMEM156 C1orf162 HCLS1 OGFRL1

Column: 44319_2024_117_MOESM4_ESM.xlsx-GAMs_cluster16-Unnamed_4
Genes (7): C2 C1QA C1QC C3 VSIG4 C1QB CFD

Column: 44319_2024_117_MOESM4_ESM.xlsx-GAMs_cluster16-Unnamed_5
Genes (19): RPS5 RPS23 RPLP2 RPS15 RPLP1 RPS28 RPL23 RPL36 RPS29 RPS18 RPS12 RPL28 RPL32 RPL21 RPS24 RPL13A RPL12 RPL41 RPL13

Column: 44319_2024_117_MOESM4_ESM.xlsx-GAMs_cluster17-size
Genes (131): YBX1 PTMA TIMP1 LSP1 TYROBP CTSS LILRB2 NUP214 GK HCST ETS2 UQCRQ SRGN SLC25A37 CD44 LRRFIP1 GPAT3 GCH1 YWHAZ CTSL FKBP1A PTCH2 STK26 GLUL C9orf72 MPEG1 ZEB2 COTL1 CALR SOD2 SERPINB1 S100A10 SEC61G PLAUR ATP1B3 FCGR3A EIF4A1 MCL1 SNX10 IFITM2 AGFG1 GMFG FTH1 TXN UPP1 CEBPB C5AR1 ITGAM SLC43A2 ACSL1 EMP3 LGALS3 STX11 YWHAE PHACTR1 TREM1 FCER1G S100A11 ATP5MF CALM2 LYZ SSR4 GCA SDCBP PDIA3 CORO1A MIF HSP90B1 CD82 SERPINA1 CLIC1 NFKBIA LILRA2 TLR4 CSTB TNFAIP3 AIF1 CNIH4 IRAK3 SUB1 CHMP1B MYO1G ITGAX TSPO DDX21 SAMSN1 IVNS1ABP S100A4 LITAF PNP CTSD ARL4A MNDA CD55 NAMPT LTA4H PLIN2 CFD BLVRB IL1B MAP3K8 ELOB TAGLN2 STARD4 CD83 SERPINB9 STXBP2 CXCL8 LGALS1 IFI30 FTL NDUFS5 RASA2 AREG PSMA4 TYMP HMGB2 GSTP1 S100A6 SLC2A3 PECAM1 P4HB PTPRE ANXA2 ALOX5AP BTG1 LCP1 VAMP8 SLC6A6 POLR2L LST1

Column: 44319_2024_117_MOESM4_ESM.xlsx-GAMs_cluster17-top_words
Genes (11): RNF149 PNRC1 MEGF9 C1orf162 EVI2B GPCPD1 SLA FAM107B SDF2L1 SH3BGRL3 IGSF6

Column: 44319_2024_117_MOESM4_ESM.xlsx-GAMs_cluster17-Unnamed_3
Genes (10): EFHD2 TPM4 ACTB NCF2 VIM TPM3 MYL12A IQGAP1 CYBB ACTR2

Column: 44319_2024_117_MOESM4_ESM.xlsx-GAMs_cluster17-Unnamed_4
Genes (7): GAPDH ENO1 FBP1 PGK1 LDHA TPI1 PKM

Column: 44319_2024_117_MOESM4_ESM.xlsx-GAMs_cluster17-Unnamed_5
Genes (12): RPL23 RPS18 RPL34 RPLP2 RPS15A RPS24 RPL32 RPL28 RPL26 RPS29 RPS12 RPL39

Column: 44319_2024_117_MOESM4_ESM.xlsx-GAMs_cluster18-size
Genes (64): ADAM28 CSF2RA DGKE SIGLEC8 GIMAP8 LONRF3 KCNMA1 SOD2 MS4A7 APBB1IP MYO1F BCL2A1 PCED1B ATP8B4 BLVRB HINT1 PPIB CSF3R CD53 GPR34 PLEK TMSB10 CSF1R LRRK1 FOLR2 APOBR ALOX5AP CCR1 CMKLR1 TBXAS1 FYB1 HPGDS SORL1 TMIGD3 APOC2 LRMDA C3 CRYBB1 GAPDH SP140 SCIN SLCO2B1 OLR1 CTSC ADAP2 NR4A1 RPS15 HAMP CXCL16 CXCL8 OLFML2B ARHGAP27 ITGB2 MSR1 CFD CACNA2D4 PEBP1 DDIT4 FERMT3 MLKL FAF1 GALNT6 SAMSN1 INPP5D

Column: 44319_2024_117_MOESM4_ESM.xlsx-GAMs_cluster18-top_words
Genes (9): EVI2A ACSF2 KCTD12 GRAMD1B SLC31A2 SCPEP1 ARRDC2 SIGLEC7 SLFN12

Column: 44319_2024_117_MOESM4_ESM.xlsx-GAMs_cluster18-Unnamed_3
Genes (12): RNASE2 UBA7 IFIT1 ISG15 HLA-DMB CTSS MICA FCER1G FCGR1A FCGR2A RNASE6 MX1

Column: 44319_2024_117_MOESM4_ESM.xlsx-GAMs_cluster18-Unnamed_4
Genes (14): CARD9 TREM2 HAVCR2 LILRB4 LY86 TLR2 IL18 LILRB2 VSIR IRAK3 TLR3 CLEC7A ALPK1 IL1B

Column: 44319_2024_117_MOESM4_ESM.xlsx-GAMs_cluster18-Unnamed_5
Genes (8): BHLHE41 CIITA CREG1 LYL1 ATF7IP2 HHEX HCLS1 MAFB

Column: 44319_2024_117_MOESM4_ESM.xlsx-GAMs_cluster19-size
Genes (43): IER3 KCNMA1 ASAH1 MGAT1 TPT1 CPM SOD2 FTL LGMN SLC40A1 SELENOP DDX3X ATP1B3 GPRC5C FNIP2 CTSB FCGRT PSAP INTS6 GPNMB DUSP1 SMS IRS2 PHACTR1 MS4A6A INSIG1 WBP2NL LGALS3 PLD3 GRN HSP90B1 RGS2 CTSD HERPUD1 WDR74 AZI2 FUCA1 AP1S2 SGK1 CHMP1B CTSS CD74 NAMPT

Column: 44319_2024_117_MOESM4_ESM.xlsx-GAMs_cluster19-Unnamed_5
Genes (17): CITED2 EIF4A3 EGR1 FOSB CXCL8 HNRNPU FOS IER2 ZNF577 NFKBIZ KLF4 ZFAND5 ZFP36 NR4A2 MAFB CEBPB ZFP36L2

Column: 44319_2024_117_MOESM4_ESM.xlsx-GAMs_cluster20-size
Genes (8): YPEL5 SMAP2 LEPROTL1 CD52 SLA PIK3IP1 ACAP1 LIMD2

Column: 44319_2024_117_MOESM4_ESM.xlsx-GAMs_cluster20-Unnamed_3
Genes (14): RPS3 RPS15A RPS12 RPS18 RPS5 RPS15 RPS27 RPS23 RPS19 RPS2 RPS4X RPS14 RPS29 RPS6

Column: 44319_2024_117_MOESM4_ESM.xlsx-GAMs_cluster20-Unnamed_4
Genes (69): HLA-A CD3E TSC22D3 AREG SRSF7 S100A4 EIF4EBP3 EMB PARP8 CD48 LSP1 FXYD5 CD69 CD53 SERPINB9 SYTL3 CCL5 CORO1A RGS1 PTGER4 CYTIP ETS1 PPP2R5C TNFAIP3 ZNF331 BTG1 PDCD4 UCP2 TMIGD3 NOP53 CCL4 NR4A2 HLA-DPB1 GPR183 PRDM1 AKNA VAMP8 ZMYND15 CREM CTSH HCST TNFRSF1B HERPUD1 PIK3R1 SAMSN1 RNF149 CXCR4 PIK3CD DUSP2 NCOR2 STK17A POMC CNOT6L STK17B MBNL1 TGFB1 PSMB9 FOXP1 CD3G PTPRC ZFP36L2 IL7R TXNIP EEF1A1 RPS27A IKZF1 CD2 STK4 CD84

Column: 44319_2024_117_MOESM4_ESM.xlsx-GAMs_cluster20-Unnamed_5
Genes (12): RPL28 RPL30 RPL10 RPL23A RPL34 RPL41 RPL13 RPL3 RPLP2 RPL13A RPL32 RPLP1

Column: 44319_2024_117_MOESM4_ESM.xlsx-GAMs_cluster21-size
Genes (34): DSTN CD99 MT3 SELENOW ACTG1 TIMP1 HSP90B1 FKBP1A CST3 PEBP1 NUCKS1 DBI LRP1 GSTP1 PHPT1 GNAS EMP3 GPM6B ANXA5 GPAT3 CANX S100A6 CKB CFD CD63 CALR BST2 MT2A ZMYND15 SEC61G VIM PPIB PPP1CB IFITM3

Column: 44319_2024_117_MOESM4_ESM.xlsx-GAMs_cluster21-Unnamed_3
Genes (5): LDHB GAPDH PKM BSG TPI1

Column: 44319_2024_117_MOESM4_ESM.xlsx-GAMs_cluster21-Unnamed_4
Genes (7): TMSB10 NFIA PTMS JUND POLR2L TCF4 PPDPF

Column: 44319_2024_117_MOESM4_ESM.xlsx-GAMs_cluster22-size
Genes (28): CD63 MOV10 VSIG4 CCND1 APOL1 OLFML2B CST3 HNMT LUC7L3 UBIAD1 RAB27A DRG1 SLC2A11 PEX13 TREM2 DISP1 CALM2 SELENBP1 EFHC1 IFNGR1 ASPSCR1 PIGS CTBS GPR82 NHLRC3 HLA-C KYNU ITM2B

Column: 44319_2024_117_MOESM4_ESM.xlsx-GAMs_cluster22-top_words
Genes (7): SIGLEC7 ZNF791 PTER N4BP2L2 NIF3L1 SCPEP1 SMIM3

Column: 44319_2024_117_MOESM5_ESM.xlsx-MCFS_SORL1-attribute
Genes (2139): RPS24 RPL10 EPRS1 NSUN6 SRD5A1 CD151 FRMD4A SLC11A1 RASGEF1B GAPDH MIOS CAPN2 SKIL IER5 CNP DYNC2H1 SLC43A2 EPB41L2 UBE3C PIP5K1B TYW1B CFAP20 MANF SORT1 IL1B NPAT NCKAP1L LSM5 FBXW7 CPD CHD9 RPL23 RDH11 PDE4DIP IL6R PINK1 ZNF711 GBP2 CNTLN TNK2 HMGB1 RBM41 TCF7 IFI35 SRBD1 TMEM156 TOR4A SERTAD1 TNFSF9 PCSK7 TMIGD2 HERPUD1 EPB41L3 TUBA1C INPP5D IFT74 HIBCH AMMECR1L LILRB4 CPSF6 HDGFL3 HSPA1A MEGF9 ARHGEF10 MRPL16 MDC1 RAB20 DOCK7 GPI SLC35G2 HS2ST1 AK1 NIPAL2 BHLHE40 LUC7L3 ANKRD44 NUPR1 CPNE3 PPP2R5C NENF MYO1F KIF9 HHEX IFNGR1 FZR1 PRKDC CARS2 NUP155 CYBB GNL1 LRRC23 ZNF43 HERC5 KCTD3 ARRB2 SQLE KLHL6 MAP4K4 IL6 FGGY PGBD2 LAPTM5 MLYCD CNOT2 GMNN ETFB TRADD SAXO6 P3H1 EIF4EBP1 FAM219B EFNB2 RPS12 PSMD1 TAGAP METTL8 YWHAH H1-10 POGZ OTUD1 GDI1 SMAD7 LRMDA GOLGB1 CD55 NFKB2 VSIR RPS28 ACSM5 GPATCH2L CKAP5 CARD16 YBX3 H2BC15 PROX1 FGD2 CKB KLHL28 ATAD5 RRAS PLCL1 GRN ZMAT3 ANKRD37 MCF2L LAP3 TDG ITGAL INSIG2 PPP2CB ARL14EP KLC4 TMLHE ZNF791 NFKBID RPLP2 KIF3A SNCA RNASE6 BCL6 H2AC6 HERC2 CACNA1A PUS7L ZMYND15 MED11 PISD CANX LOC102724594 GCSH LIPG NUCB2 SLC16A1 B3GNT2 WDR73 PLTP PA2G4 ARPC1B TENT5A TIMP1 SYT6 RXRA COX20 ZNF75A ICA1L DDI2 CYBA CCDC112 SLC31A2 SEC22C ABI2 CPVL NMD3 UQCC6 DOCK8 KLF9 C12orf75 PADI2 BZW2 FOXO1 LILRB1 TRAF5 ETV3 TFAM TARS3 TNFSF10 RPS6KA5 GNA15 FERRY3 ZNF577 PLXDC2 CCL4 ZNF37A ABHD5 ERMN BIN1 BMPR1A LRRK1 CXCL8 HMGCS1 RAC2 LPAR6 SEMA6D WSB1 PXMP4 S100A6 PCNX4 TAGLN DNAJB14 PDIA4 SUN2 USP28 TPD52 QTMAN VCPKMT FOXRED1 SLC9A9 CHD7 NR4A3 NABP1 PYCARD PTPN4 SOCS6 IER5L NUAK2 CARD11 OLFML2B CCHCR1 TXN FAR2 MRPS18A CACYBP B3GALNT2 APBB1IP EIF3J FYB1 PEAK1 TRPM3 OLFML3 PLXND1 ADGRG6 PIK3R3 CCL3 ZC3H13 AKAP9 TRIP6 RPS5 ABCG2 PEBP4 MLLT10 ISOC1 ERO1A GIMAP7 SDCBP RTTN PPP1R3E SAMD4B RDX SGK1 PRR5 MZT2A DYNC1H1 ERBIN MINDY2 MIMS1 LGMN GNB4 SRI CLDND1 MFSD1 CD300A EMP3 EIF1 TRMT10B PRDM1 YBX1 TMEM106C ARMH1 ANG FGD3 NFKB1 UBIAD1 MIF SLC2A3 ITPKB CD14 PLAC8 CTBS TSC22D2 RUNX1 PSME2 NECAP1 UBE3B PSMA4 CD3G ACTB C5AR1 TGFB1 CCDC91 TPM2 TET2 TRIM24 APOL1 RNF19A ROBO3 BTN3A1 FNDC3B VAMP5 FKBP4 NDUFA8 TIAM1 MIS18BP1 FPR1 IDS ST8SIA4 UBA1 CD99 SLC40A1 TRIM25 FKBP11 KCNMB1 FADS3 RPA3 POLG2 PHACTR1 HCST LRP6 MOV10 FUCA1 CHIC2 TSPYL4 C17orf67 BRCA1 LRP1 DNAJB9 FAM110A SNAPIN CSTB DUSP28 HIRIP3 CMPK2 BARD1 MIGA2 IFITM2 GPR84 MBOAT1 DDIT4 BBX MRPL37 GSTM4 CYB5D2 C1orf162 CEP350 TMEM176A INO80B CCSER2 HDAC2 CHLSN SPP1 DOCK10 KMT2C KCNMA1 SPINT2 BDP1 MAP3K1 MPEG1 CTSH OPN3 UIMC1 RGS18 RPS29 PTCH2 DUSP1 TIMM50 TIPE3 GSN HES6 N4BP2L2 PPP1R10 CREBRF TAF7 CCDC136 RPL23A NIN TTBK2 GCC2 RPS27L ITGAM KLHDC1 CEP68 VPS53 EIF4E RTN4 CITED2 H2BC21 ZBTB16 MYL12A DNAJC27 MYEF2 TOB2 DCTN2 MED8 TULP4 CD82 SAP30 INPP5F PSAP DDX3X TP53INP2 FCER1G ZNF331 ARHGEF1 RPL39 ICAM3 RNASET2 DUS1L ZBTB37 RBM43 MXD1 PRPF4 PRH1 YPEL1 SAV1 BCO2 GPR155 LEPR ADAM28 ITGAX NMB SYNE2 PIAS2 TRA2A AHNAK PCNA ARL17B CORO1A NIPAL3 LAT2 AGFG1 SLC15A2 FCGR3A TMEM39B RTL8C SLC29A3 AASS SERPINA1 DARS1 TLR2 PTPRC SYNE1 GNGT2 TNFRSF10D N4BP2 S100A10 EIF2AK2 CHPT1 CDC25B AARS2 RFC2 EGR2 ARID5B SFI1 ADM CDKL5 FRA10AC1 AXL GLCCI1 LIMS1 RREB1 MCL1 PELI1 DENND3 RNF149 UCP2 PTER STK26 SPRY2 EIF2S2 YWHAQ DCAF15 FGL2 NDRG1 ETFBKMT MAT2A SIRT1 COX11 COXFA4 PPA1 NME1 ZSWIM4 HYAL2 IL1A B3GAT2 FCHO2 LRBA HAMP TAMALIN GPRIN3 PDE7A KDM3A DISP1 ADGRG5 TPT1 IRAG2 LTC4S NLRP1 PREX1 SUMF1 ARV1 MRPS33 LIMA1 RNF214 NME4 ADAP2 KRABD5 RB1 NKTR UACA BCL2L11 THRA FHIP2B SH2D3C ACSF2 IFIT2 HACD3 ANKRD36 ITFG2 HNRNPH1 CASP1 CMTM7 PDLIM5 ATP2A2 FLI1 RPL3 GOLIM4 ZFAND2A ODC1 STXBP2 CSGALNACT2 GCA STK11IP CTNNBIP1 STX4 CAPRIN2 ANXA1 EVI2A ZNF493 CCDC9B SIRAL2 DNAJB6 AARSD1 PIK3IP1 H3-3B CYB5D1 PABPC1 PAXBP1 H3-3A MERTK IKZF1 SLC1A3 SCAI RAPGEF6 HIPK2 GPATCH11 SPNS2 C1orf54 PATL1 MTO1 PRRT3 ENDOV ZNF664 SLC15A3 GBE1 CPM CCL3L1 MIA2 NFIL3 SLC15A4 IFRD1 MTHFD2 HBEGF ITPRIP IL13RA1 SPAG16 RPL21 PAPOLG DEPDC5 BCL10 GOLGA8B EMB CACNB4 COQ6 EID3 PDE3B ANXA2 HYI MRAS PER1 RPAP2 BRAP SPATA13 ANKRD11 NUP43 SERPINE1 TCF7L2 MRPS15 SLC7A5 NAV3 RPL32 GLUL CD83 CSF3R SLC26A2 ITGA5 PDK4 TPM1 TOP3A TSC22D3 PSMD14 IL18 LRRC37B HBS1L SUB1 SC5D PRKCB RNASE1 SFMBT2 GOLGA2 C2 DENND5A ARL11 ANKIB1 SKA2 TRANK1 BNIP3L TRIQK HAVCR2 FAM20C ZFP30 SNN C1QC FSCN1 COX6A1 CCDC88A CEP78 ZFYVE16 RELL1 RFC4 PBRM1 FXYD5 REL WBP4 IL7R HLX SRRT NME7 NR2C2AP RALGAPA1 FBXO22 LGALS3BP CD86 RPL13 SQSTM1 HSP90B1 PSTPIP2 KDM1A FMC1 USP53 ZBTB44 FKBP1A MYO1G GAB3 ARHGAP24 SNRNP35 SWSAP1 HDAC8 CEBPA TLR4 SH2D4A PSIP1 TLR5 STIM2 CRIP1 TMSB4X ABCA1 XPC PRP4K SECISBP2L DGKD ZC3HAV1 CSRNP1 POU2F2 CDKN1C RAB27A L3MBTL4 FGD4 EPHB3 PARVG GYPC APOC2 DSE ACAT2 AFDN INSR CEP63 KIF16B PMEPA1 RGS1 GATAD1 UGP2 RFFL NEK4 SP140 SPCS1 ARL6IP1 ITGB2 BAG3 RNASE4 PHPT1 ZNF85 ARHGDIB TRAPPC6B GABARAPL1 SLC25A37 DRC9 PDIA6 OGT CHCHD7 ECHDC3 TCF4 DPY19L1 AHCYL1 SLC39A10 RCN1 GMPPA PKM PIGK TRPM2 CD81 TBCEL APBA2 TMC6 DOCK2 INTS6 HNMT H2AX SRGN WLS SLC35D1 PPIA NCF2 KIAA0319L TNFAIP2 MIDEAS P2RY13 IFITM1 TXNIP ASPH TWSG1 SETDB2 HMGA1 NHP2 EHBP1 NLRC5 SCARB2 BKGD SULT1A1 SKIC8 LYL1 JPT1 LAIR1 PTPRE ABAT ARHGAP21 PTGR1 SMC4 EML1 JMJD6 BMP2K LILRB2 PDCD4 PPID DDR1 H2AJ HSPE1 SERPINF1 INSIG1 CCDC144A PHF20L1 PTTG1 DNAJA4 ENTPD1 CD44 NINJ1 PIM3 SLC39A6 C3 APOE ARHGAP22 ITGAV SHTN1 EMP2 MTRFR SYAP1 CD69 PIH1D1 STK17B CLEC5A VMO1 TMSB10 IDH3A POMC ANAPC11 HARS2 LIG1 GIMAP1 SGF29 ZC2HC1A PLP2 ELF1 VAV1 EIF4A3 TXNRD2 ASAP1 CLEC2B TMOD1 C16orf54 GPNMB ZNF3 SLC44A1 DDHD1 DNMT1 CYTH4 GLTP GGCT LPAR5 C8orf33 PTK2 TMOD2 TCTN3 ELAVL4 MID1IP1 CTNNB1 COIL POLR1F FN3K HSP90AA1 ZNF564 SOCS1 CFL2 EID2 BET1L RANBP1 NPIPA1 TBX19 SPECC1 NBL1 IL1RAP IL4R CARMIL1 DLG2 RASAL3 OXNAD1 CCND2 HCK PSD3 LDLRAD4 TIPE2 FOS ING2 SFXN1 POLR1G MTG2 HTRA1 MAGOHB SOD2 MAP4 SH3BGRL3 POLR1C DUOX1 MUTYH ARL4A SYTL3 ARRDC3 RNF213 KBTBD12 NT5C3A IFI27L1 KIF1B EZH1 CACNA2D4 ATP8B4 PRDX4 ODF2L LRRC75A PFKP TMT1A ZNF799 AMN1 TSPAN3 HDHD2 RAB11FIP3 LYZ ZNF395 ENO1 ZNF347 NRP2 RPS15A CDIP1 CSKMT CLIC1 LMOD3 CEMIP2 ATN1 BPNT1 KATNA1 CA11 DNASE2 CXCR4 FAM162A JMJD1C ZBTB10 STAB1 BCAT1 HIVEP2 PIDD1 HEG1 IFI44L MSANTD4 RHOQ NFE2L3 OSM MYL6B PMAIP1 PSMC5 HCLS1 RGS10 ATG16L1 DAPP1 KLF4 ARID5A CYTIP ARHGAP32 RABGAP1 MEF2A SCPEP1 BTG2 STRN ADRB2 ZFYVE21 ZNF618 LPCAT2 IFI30 NUDT15 RGS16 TBXAS1 SAMD4A NFATC2 FAM43A CIITA EIF2B2 KLHL42 KNOP1 ACAP1 SCARF1 PPDPF FAM3C C3AR1 DBF4 EID2B SNX22 FAM53C JUNB BTBD7 BRD2 ZC3H8 ALPK1 CDC42SE2 NR4A2 S100B MT2A MSI2 NKD1 ATRX MAZ SHPRH DDX60 RCAN3 FCGRT CTNS SEC14L1 TIMM23 SRGAP2 ACSL4 UPP1 CBLB IL17RA PLD4 GPR160 APOL2 ITM2C BTG1 SOX4 THAP3 MED7 HSBP1L1 TIPARP NDUFA5 PARP14 TRIM4 UBB VAMP8 DNAJC25 CCL20 H1-2 DCAF10 TIMM21 GPCPD1 GIMAP6 LRRC25 ATP5MF NUDT4 P2RY12 GTF2I TNFRSF11A IFTAP ARMCX4 SLC8A1 ARSD IRF1 THAP2 USP8 CAMK2D GNAS MAML2 ALPK3 CTR9 GUK1 PARP8 MVB12B S100A11 FKBP5 HSPA6 EPHX1 PTPN7 SOD1 ENC1 CCT2 AP4M1 DSCAM SAMSN1 MPHOSPH9 KCNQ3 OXR1 GFUS PIM2 SYK SYT11 UBA3 CAMK2B IRF2BPL GDF11 HEXIM1 ALCAM ACY3 DYNLL2 ARL5B RIGI PTP4A2 HS1BP3 PLK3 LCP2 AMPD3 MITF FNBP1 NDUFB2 SGSM2 GPR65 S100A4 RALA MLLT11 CASP4 FAHD2A LMNA CKAP2 MT3 ALAD IRAK3 MCM7 MAN2A1 NEDD9 ATG5 PPP1CB RPL28 DUT SIRT7 FAM133B NUDT14 ZFHX3 RPL41 TMEM138 CCDC107 CD63 PLEKHA5 EGR1 ERCC4 C5AR2 PLIN2 GADD45A NFIA IFIT1 GPR82 AGAP4 LY86 MACF1 KPNA2 SCRG1 DHX34 ZNF528 DNAJB4 CXADR ITGA6 BIRC3 ROGDI CXCL16 DNAJC11 IL10 DDX52 INHBA HELB TNRC6C ANP32E IL27RA CCDC32 ALDH1B1 MTUS1 ICMT CARF ASH1L CCL4L2 ASAH1 TJP1 MLF1 CTDSP1 MAF TNFAIP8 FBXO6 NLRP3 FCGBP PEBP1 ADAM17 GZMK SERINC5 RBM47 TES CCDC102B ESF1 PLAG1 TUBGCP5 SELENOM HMOX1 TACC1 ATF7IP2 TMEM88 TPM3 APOBEC3C CRYBB1 EXOC1 MYADM A2M BTN3A2 SMCHD1 PCMTD2 SRGAP2C EMC2 KRI1 MSMO1 SLC4A8 ACSL3 MAML3 AK9 CTSD DPY19L3 ZNF117 CD93 RXYLT1 IFITM3 UBQLN4 ERAP2 SRD5A3 ASL PPM1K B4GALT1 ZFP36L1 STAC3 CLK1 UROD PPIB ST3GAL6 ADGRE2 TFEC DTWD1 IL6ST ENY2 HS3ST1 EGR3 SERAC1 MRPL40 SUSD3 EDN1 PLCE1 TFRC ST6GAL1 ABHD18 PILRA HNRNPU PXK SERPINB1 AGPAT5 TREM1 HRH2 LPCAT4 SHISAL2A VPS37B BCL2 PDIA3 SPIRE1 MAP7D1 BEX2 POLL FTH1 LACC1 MT1X EEF1A1 CTTNBP2 ZEB1 SLC2A5 RAPGEF2 C2orf68 DTYMK SPRY1 PTGER4 ZNF660 SLTM CALHM6 RABGAP1L APC PHACTR2 MILR1 RFK GK5 CDK17 CCNH GPR34 LPGAT1 SEC61G GOLGA8A LYAR LYN TAGLN2 NAT9 SFXN5 CMKLR1 CHMP1B PET117 GIMAP5 RPS3 CDC14A NCOR2 GTPBP3 SRPRA SERPING1 ANXA2R VPS13A LRIF1 STING1 RNF170 MFAP1 RIMKLB H2AC19 VEGFA TAF3 SCOC TTC3 ABI3 AREG DDIT3 PLXNA3 ALOX15B EVI2B IPO5 USP36 SLC35E1 NCF4 FUT4 TRIM22 DZIP1L CWF19L2 HSPA1B WARS1 GPSM3 UBE2D4 PGK1 POLR2J3 PDGFB H2AC25 PPP1R14B TTF2 TMEM119 PYROXD2 DSTN DNAJC3 CTSL MSH5 RUFY3 CDK19 ITM2B PHIP PRDX2 TRMT61B LMAN1 CYFIP1 SEC11C MRPS2 AVIL P2RY11 EFHC1 PBXIP1 SLC20A1 SELENOS UBTF DTNBP1 KYNU LIPA POLD2 CH25H DDX24 KLF2 DDX10 GNG7 WASL YWHAE PPP1R3B PTPN6 TBC1D4 DDA1 ACTN4 PLEK NFKBIZ KCNC3 STAT3 COQ7 LRRC57 CCDC14 B2M RAN TGFBR2 CD4 MAGED2 ST3GAL5 TCEAL9 HSPA2 ICA1 LTA4H TFB1M SNRPD2 TBC1D10C GAMT WWC3 MAGI1 SPRYD7 CD7 ARHGEF40 COMMD2 FADS1 PPP1R12B FILIP1L SYNGR2 SSR4 EIF5 TMEM63A JUN CD2 PTMS UBAC2 FUOM ATP1B3 LDHA DRG1 TRA2B JAM3 PLEKHG2 SACS RUNX3 MXI1 TESC RALGPS2 MTHFR PRMT9 LRP8 SVIP TNRC6B TENT4A SLC35E3 CCL5 IGSF21 ARHGEF12 KMT2A EDEM2 JADE1 MX1 RCAN1 LTB DNAJC30 PIK3AP1 PLRG1 EPN2 KRR1 CELF2 CCDC7 MNDA BRCA2 LYST DBI CD37 CCDC146 DCPS P2RY6 KLF6 TMEM38B GIN1 ELOB PELO H2AZ1 RPL26 BLVRB CLSTN1 DYNC1LI2 DMAC1 RPL36 HINFP NHERF1 SMAP2 IL16 TCEAL4 RPS19 COTL1 MRPL15 DEF8 TGFBR1 ATP1B1 GORASP1 TRAK2 C1QB LIG4 OTULINL PABIR1 ARHGAP27 DEF6 EEIG1 PPM1N ZFP36 ATP2B1 DLEU7 TUBB4B CEBPD GCLM TUT7 IRS2 LRRK2 ZNF467 ZNF583 TYMP CREBZF TNPO2 NAF1 ARHGAP20 PNN PDE4A DST SLC2A4RG CST3 PLAUR WDR74 GSE1 GLIPR1 HSPD1 SLC12A2 PDPN SDF2L1 CIP2A SLC3A2 SLC48A1 SIRT2 SMC6 LHFPL2 AP3M2 TMEM176B CLCN6 SLC25A36 DAGLB TLN2 RAMP1 POLR2J MSR1 PCLO TMEM161B HACD4 PRIM1 FBXO5 NBPF20 NIF3L1 DLG1 CD276 PDS5B COX6C CX3CR1 CNIH4 MARCHF1 JAG1 ALDH7A1 CDH13 VSIG4 ENPP4 FRMD4B TMX4 POR CHCHD2 NFATC3 FAF1 RCSD1 CD9 DNASE1 MBP RNASEL STX7 KCTD12 CCL2 RBM33 SLC2A11 MTHFD2L C1orf56 LTBP3 DPAGT1 STK10 THEMIS2 APOBR PIK3CD NBDY PLAGL1 CHRNE CNOT10 ZFAND5 TREM2 GAS6 CHD3 ISG15 LRRFIP1 SUGP2 NEB SRGAP2B CAT TMEM107 CCDC186 IFI27L2 C1QA ALKBH5 ATF3 IL10RA CSF1R STOM CALU TSPYL2 CDKN2D FTL RRAGA LRRCC1 PRKAR2A ZBTB8A PTAFR LDHD ZNF398 NCF1 CALM1 SEC31B SYT17 FLT1 TMC8 ATAD2 SLC6A6 LGALS3 ZMAT1 MFNG LMO7 RPS18 SLA ABL2 TNFRSF25 BPTF EHMT2 TEP1 SEZ6 ANKRD28 ARHGAP9 TNF BEX3 RHNO1 NOTCH4 SLC7A7 GPM6A CLIP2 NICOL1 AMOTL1 THEM4 MAN2B1 TBC1D25 NET1 CYP3A5 CTNNA1 PTGS1 DSC2 STARD4 ZNF507 GAS7 YEATS4 MTAP TM6SF1 YME1L1 TCOF1 CREG1 DUSP10 MAP4K2 CLOCK CDK6 DCBLD2 SCIN TGFBRAP1 GATD1 HSPH1 ADGRG1 ICAM1 TSPAN31 PAG1 ADGRE5 CDC42EP3 ADH5 LEPROTL1 LY6E YAF2 CMC4 GK CEP162 CRAMP1 NDUFAF2 MBNL1 LCP1 RANBP2 CENPX ARHGAP45 GLO1 TYROBP SPATA6 FOLR2 BHLHE41 LILRA1 LST1 APOL6 ZNF217 STK4 CD74 SRSF7 PARP2 ETS1 ARHGAP18 CD302 RHBDF2 CLIC4 RCN3 MLH3 CCDC127 FEM1C ANKH ABHD14A HSP90AB1 PEX3 RBM17 FCGR1A RIN2 CCNL1 SULT1C4 IPCEF1 IQGAP1 FAM222B LIMD2 BEST1 ZNF468 MKNK1 PTK2B CLEC2D TMEM150A CYTL1 TSTD1 IL12RB1 SYNDIG1 AP1S2 RIC3 ADORA3 MZT1 CSF2RB VIM ITGB3BP OAS3 MLEC PARG GIMAP2 ITPRIPL2 SPN PEX13 APOC1 SELENBP1 HEMK1 BACE1 CD84 SLC25A45 SAMHD1 MAP9 ACTA2 EIF4A1 ZNF230 RPL34 ENDOD1 RUNX2 B3GALT6 TNFSF13B FABP5 BNC2 IFI6 GSTM3 PGM2L1 HYCC1 PIK3R1 CEP290 RASA2 WBP2NL KNSTRN EIF2B5 ALKBH4 ELMO1 ATM CD33 ZNF680 DCLRE1C BASP1 CD48 USP16 RHOB CARD6 ARID4B STK38L ZNF518B CYSTM1 GPATCH1 TUBA1B SMYD4 PIK3CG TMEM273 SESN3 MTURN GOLGA4 MICB CSRP1 ALAS1 EVL BATF3 DYNLL1 CSF2RA IL32 PNRC1 ZBTB20 PRDX1 TLR7 OGFRL1 RFXAP POLR2I NAIP POLR2F FUS HPGDS RDH5 ERN1 TLE1 STAT1 CEP295 UNKL CLEC7A ZDHHC13 ANKRA2 SEMA4D LPL IGF1 TPM4 HSPA5 CTSC ZFP36L2 PLA2G4A AOAH DDX20 DGKE GPRC5C ZNF600 GPAT3 VMP1 RUNDC1 SLF1 RPS27 H1-0 LGALS9 RSRP1 HECW2 REV3L MAPK8IP3 STK17A ERAL1 PAICS PHF1 ISG20L2 FAM13A PLPP6 SLC25A4 TPI1 IGSF6 DAAM1 QPRT CPEB4 PLAT MIDN RBBP6 POLR2L GPATCH4 STARD3NL NKIRAS1 RASSF2 SERPINB9 CD2BP2 CPEB2 BST2 IFI27 SATB1 TMX3 TMEM260 TMIGD3 FOXP1 CASP8 ZSCAN29 P4HA1 PLCG2 SLFN12 DDB2 MYO6 ODAD3 FLVCR1 DDX5 CCND1 AGPAT4 PROSER3 KBTBD8 ELMOD3 TLR3 SERPINH1 NOM1 WAS BLOC1S6 NPC2 UBA7 SRGAP1 RUVBL1 TLR1 KLHDC4 OPA3 CECR2 ID2 NAMPT TLR6 RNMT MMS22L HELLS ZNF708 CPLANE1 RAB11FIP1 GCH1 TTC39C PRAM1 TNFRSF1B QKI CCSAP NAE1 MEF2C EIF4EBP3 PHF7 PIGQ COA6 PTBP2 PRKAB2 FDFT1 RAB40B NOC2L SPIDR USPL1 LPP TBCE ZNF302 VGLL4 KDM6B TIMM44 CD3E SSPN PRKAG2 DHRS3 H4C5 ARHGAP4 NAT10 UBE2H STT3A IDH1 ZNF431 CTSS TNFSF14 TRIM38 PROCR PCED1B H2AC8 ADAMTSL2 PDCL APOBEC3G DPYSL2 ZDHHC14 MS4A4A MARCKS RAB13 ANKAR SNX10 NOD1 ARHGAP6 ACP2 GADD45B H2AC20 UHRF2 SLAIN1 RERE GNA11 SAMD9L AP1B1 TRMT6 C9orf72 EXOC6 CDK2AP2 MAFB ARAP2 TMEM106A SIGIRR BSG HK2 KIF21B GIMAP4 FAM107B P4HB CHI3L1 NPL ELL2 IFT20 CMSS1 NUFIP2 MAP3K8 DYNC2I1 DUSP2 IRF8 APOL3 FMNL1 TRIB1 CLCN4 GCNT2 PLK2 RNF135 PMPCA IVNS1ABP WIPF1 RIN3 NUAK1 CKAP4 EPS8 PACS2 NRP1 LANCL1 ZDHHC21 TIFA MDM2 ANOS1 H2AZ2 LILRA2 GNLY SLC35A3 PPP1R3G FASTK TMEM41A RPS15 MFSD2A GADD45G GBP3 USP54 LGALS1 UQCRQ PLBD1 ATP6V0E2 DDX21 PDE4B KCNK6 SLCO2B1 MS4A7 MGAT4A MMP14 CYCS ANXA5 GCHFR SELPLG C9orf85 PIP4K2A DYNLT2 ME2 CDKN1A FAM32A SP100 PPP1R37 UNC5B PCYOX1 SCYL3 ETS2 USP40 CALR PLXNA2 NUCKS1 DUSP23 HINT1 NME6 CD320 PAFAH1B3 TAP1 HMGN5 CBX1 PPP1R15B FAS DBT YPEL5 ZNF449 PLXDC1 QDPR DNPH1 SCO1 SIGLEC8 NOP53 GTF3C3 FBP1 HSPA1L SLC7A8 RPLP1 SLC12A6 LONRF3 RSBN1 ARID3A TMEM245 FAM185A NDUFS5 SIGLEC10 HMGB2 PRRG4 ATF7IP SUPT16H MMP2 ANKRD26 STX2 RANBP10 SKAP2 FOSB ERO1B SCD ATR RBM48 CD53 SRF PTMA HNRNPA2B1 FNBP1L CISD1 GNA13 BAZ2B AFF1 MARCHF9 KRABD2 HYOU1 TNFRSF12A NR4A1 OLR1 H4C8 GLDN PLIN3 B3GNT5 RHOF SHCBP1 MGST2 PRKACB KIFC2 NCOA7 GNG2 IL2RG IER2 KANK2 BIN2 GSTP1 MTSS1 NSRP1
